Paper: PMC9663409
Gene lists read by software from the paper's tables and supplementary files (Rummagene). Names were converted to human gene symbols, whatever the organism studied; row order is not kept.

Column: main.nxml--e1
Caption: After completing the field survey on the evaluated colleges, experts give their evaluations (see **Table A.5**)  Evaluation of the evaluated objectMMLMHc34HVLVH
Genes (5): SERPINB1 SI MPI MITF WHRN

Column: main.nxml--c16; main.nxml--c32
Caption: After completing the field survey on the evaluated colleges, experts give their evaluations (see **Table A.5**)  Evaluation of the evaluated objectMMLMHc34HVLVH
Genes (5): SLC7A4 THPO MLC1 LIPG FUT1
